Paper: PMC9042912
Gene lists read by software from the paper's tables and supplementary files (Rummagene). Names were converted to human gene symbols, whatever the organism studied; row order is not kept.

Column: 41467_2022_29718_MOESM8_ESM.xlsx-Peaks_for_Heatmap_Fig_7A-gene_ID
Caption: important hallmarks of T cell functional fitness and activation (Fig. 7a and Supplementary Data **5**)  Supplementary Data 5
Genes (42): CABP4 CACFD1 CACNA1C CACNA1G CACNA2D2 CACNB3 CACNG8 CADM2 CADM4 CALCA CALR CAMK2B CAMK2N1 CAMK2N2 CAMKK2 CAMTA2 CDC16 CDC42BPG CDCA7 CDIPT CDK17 CDK3 CDK5RAP2 CDKAL1 CDKL1 CDKN1C DVL2 IL2RG JAK3 MAP3K15 MAP3K6 MAP4K3 MAPK1 MAPK12 MAPK8IP1 MAPK8IP2 MAPK9 MARK2 SATB1 TCF7 TCF7L2 TSC22D3

Column: 41467_2022_29718_MOESM8_ESM.xlsx-FIMO_TF_Analysis_Fig_7-TF_Name
Caption: important hallmarks of T cell functional fitness and activation (Fig. 7a and Supplementary Data **5**)  Supplementary Data 5
Genes (17): CTCF CTCFL IRF1 KLF16 KLF5 KLF9 REST RFX2 RREB1 SP1 SP2 SP3 SP4 ZNF263 ZNF384 ZNF740 ZSCAN4

Column: 41467_2022_29718_MOESM8_ESM.xlsx-FIMO_TF_Analysis_Fig_7-gene
Caption: important hallmarks of T cell functional fitness and activation (Fig. 7a and Supplementary Data **5**)  Supplementary Data 5
Genes (41): CABP4 CACFD1 CACNA1C CACNA1G CACNA2D2 CACNB3 CACNG8 CADM2 CADM4 CALCA CALR CAMK2B CAMK2N1 CAMK2N2 CAMKK2 CDC16 CDC42BPG CDCA7 CDIPT CDK17 CDK3 CDK5RAP2 CDKAL1 CDKL1 CDKN1C DVL2 IL2RG JAK3 MAP3K15 MAP3K6 MAP4K3 MAPK1 MAPK12 MAPK8IP1 MAPK8IP2 MAPK9 MARK2 SATB1 TCF7 TCF7L2 TSC22D3
